Paper: PMC5731946
Gene lists read by software from the paper's tables and supplementary files (Rummagene). Names were converted to human gene symbols, whatever the organism studied; row order is not kept.

Column: oncotarget-08-102199.nxml--Gene_Symbol
Caption: overt molecular phenotype for some SCNAs, due to haplo-sufficiency. The resulting data, in Table **3**  Genes altered in association with FHIT allele lossSomatically mutated genesaTP53PBRM1MLL2VHLMLL4SMC3IDH1CREBBPLRRK2Amplified genesbKRASMYCHMGA2MYCNNCOA3BCL2L1TERTMDM2IGF1RCDK4CCNE1FGFR1CCND1SKP2MYBJUNCDK6EGFRARLMO1PDGFRAKITBIRC2YAP1Deleted genescWWOXPDE4DPTPRDNAALADL2MACROD2LRP1BPTPRN2PARK2CSMD1ATMDMDCDKN2APRKG1CNTNAP2DLG2PARD3B
Genes (47): AR ATM BCL2L1 BIRC2 CCND1 CCNE1 CDK4 CDK6 CDKN2A CNTNAP2 CREBBP CSMD1 DLG2 DMD EGFR FGFR1 HMGA2 IDH1 IGF1R JUN KIT KRAS LMO1 LRP1B LRRK2 MACROD2 MDM2 MYB MYC MYCN NAALADL2 NCOA3 PARD3B PBRM1 PDE4D PDGFRA PRKG1 PRKN PTPRD PTPRN2 SKP2 SMC3 TERT TP53 VHL WWOX YAP1

Column: oncotarget-08-102199-s002.docx-0-Beroukhima_Amplified_genes
Caption: whether loss of FHIT, or 86 other cancer-relevant or cancer-driver genes [23, 24] (see **Supplementary Table 1**)
Genes (30): AR BCL2L1 BIRC2 CCND1 CCNE1 CDK4 CDK6 CRKL EGFR ERBB2 FGFR1 HMGA2 IGF1R JUN KIT KRAS MCL1 MDM2 MDM4 MET MYB MYC MYCL MYCN NKX2-1 PDGFRA PIK3CA PRKCI TERT YAP1

Column: oncotarget-08-102199-s002.docx-0-Beroukhima_Deleted_genes
Caption: whether loss of FHIT, or 86 other cancer-relevant or cancer-driver genes [23, 24] (see **Supplementary Table 1**)
Genes (41): ANKS1B APC ATM CDH13 CDKN2A CDKN2B CNTNAP2 CSMD1 DLG2 DMD DSCAM ERG ETV6 FHIT GPC6 LRP1B MACROD2 MAGI2 MAP2K4 NAALADL2 NEGR1 NF1 OPCML PARD3B PAX5 PDE4D PRKG1 PRKN PTEN PTPRD PTPRN2 RB1 RBFOX1 RYR2 SDK1 SMAD4 SNTG1 TMPRSS2 TP53 TRB WWOX

Column: oncotarget-08-102199-s002.docx-0-Vogelsteinb_c_genes
Caption: whether loss of FHIT, or 86 other cancer-relevant or cancer-driver genes [23, 24] (see **Supplementary Table 1**)
Genes (9): CDKN2C CREBBP IDH1 IKZF1 LMO1 NCOA3 PBRM1 SKP2 VHL
